Paper: PMC2761835
Source: Rummagene, which extracts columns of genes from supplementary tables. Genes are given as human symbols even where the study used another organism, and not in the table's order.

Column: v1.xml-Table_2-Candidate_Genes
Genes (5): YWHAZ, SNAI2, KDR, EGFR, CIAO1

Column: v1.xml-Table_3-Gene_Name
Genes (23): RNF103, SNAI2, ADAM9, CCL21, LSM1, RECK, FGFR1, CA9, SIGMAR1, NSD3, FGF19, CREB3, CCL19, EGFR, FGF4, GAL, TACC1, KDR, FGF3, CCL27, STAR, CCND1, EIF4EBP1
